Gene lists read by software from the paper's tables and supplementary files (Rummagene). Names were converted to human gene symbols, whatever the organism studied; row order is not kept.

Genes (527): AAAS, ABAT, ABCB1, ABCF1, ABCF2, ABR, ACP2, ACSL3, ACSL4, ACTR8, ADAMTS1, ADAMTS3, ADCY3, ADCY5, ADCY6, ADD2, ADIPOR1, ADORA1, ADORA2A, AEBP1, AFF4, AGAP1, AGT, AGTPBP1, AIFM2, AIFM3, AKAP17A, AKT1, ALDH1A2, ALG12, ALK, ALS2, ANKRD33B, ANP32A, ANXA3, APOC1, APOLD1, ARAP2, ARF1, ARHGAP27, ARHGAP35, ASAH2, ASIC1, ATF3, ATF6B, ATG4B, ATG4C, ATP11A, ATP2B3, ATP2B4, ATP5MC2, ATP6V0E2, ATP8B2, ATPAF1, ATXN1, ATXN2L, B3GNT2, B4GALT1, BAP1, BCAR3, BCOR, BICRA, BIN1, BIN3, BIRC2, BLVRA, BNIP2, BRD1, BRINP3, BTG2, CABLES1, CACNA1G, CACNA2D1, CACNB2, CACNB3, CAMKK1, CAMKV, CAMSAP3, CARMIL1, CBLN2, CBX3, CCK, CCN1, CCNL2, CD99L2, CDC50A, CDIP1, CDK12, CEP120, CEP63, CEP70, CFAP36, CGGBP1, CHAMP1, CHD8, CHPF, CHRM4, CLCC1, CLN3, CLTC, CNOT8, CNR1, COL11A1, COL3A1, COLEC12, COPS7B, CPEB1, CRMP1, CRY1, CSNK1A1, CSTF2, CSTF2T, CTC1, CTDP1, CTTNBP2, CUL9, CUX2, CYB561D1, CYP26B1, CYTH3, DBN1, DCAF6, DCHS1, DCX, DDR1, DDX20, DDX42, DDX51, DFFA, DIAPH1, DIP2C, DLG3, DLGAP3, DLK1, DNAJB4, DNAJC18, DNAJC5, DNM1L, DPF2, DPM2, DPY19L3, DRD1, DUSP1, DVL2, ECSIT, EDRF1, EED, EEF1B2, EGLN2, EHBP1, EIF4EBP3, ELAVL2, ENPP4, EPB41L3, EPN1, ETV1, EVI5, F8, FAM131B, FAM163B, FAM181B, FAM53B, FBXO46, FEZF2, FGFR3, FIG4, FKBP8, FLNA, FLNB, FLYWCH1, FMNL1, FNIP1, FNTB, FOSL2, FOXP2, FRA10AC1, GAA, GALNT16, GATAD2A, GCC2, GFRA1, GHDC, GNG7, GNL2, GOLGB1, GPC5, GPLD1, GPR108, GPR155, GPR27, GPR4, GPR45, GRIN2D, GRIPAP1, GSN, GXYLT1, HACL2, HAP1, HAPLN4, HBEGF, HBP1, HCFC1, HECTD2, HEPH, HERC3, HEXIM2, HMGB3, HNRNPC, HSD17B11, HSPA12B, HSPA1B, HYAL2, IARS1, IER2, IFIT2, IFIT3, IFT88, IGF2R, IGFBP2, INAFM1, INO80E, INTS14, JADE1, JPH4, JUP, KBTBD2, KCNG1, KCNH2, KCNJ14, KCNMA1, KHDRBS2, KIF16B, KIF1C, KIF21B, KLF15, KLF2, KLF4, KLF5, KLHL22, KLHL36, KLHL4, KPNA2, KPNA6, L3MBTL2, LAMP5, LATS2, LCP1, LEPROT, LHFPL4, LMNB2, LNPEP, LRP10, LRRC28, LRRC42, LRRC61, LRRC8D, LRWD1, LZTS2, MAFG, MAN1A1, MAN1C1, MAP2, MAP3K3, MAP3K4, MAPK8, MARCHF2, MBD1, MBD6, MBOAT7, MCFD2, MCRIP1, MED12, MED14, MED16, MED24, MEF2D, MFSD6, MGAT1, MINK1, MKNK2, MLC1, MLST8, MOV10, MPND, MPP2, MPPED1, MRTO4, MSH3, MTMR7, MXRA8, MYH14, NAA35, NAGA, NAGLU, NAV2, NCAPD3, NCKAP5L, NCOA5, NCOA6, NCOR1, NDST4, NEDD4, NEUROD6, NFATC3, NHSL3, NLGN2, NOLC1, NOP53, NPC1, NPY1R, NR4A2, NRBP2, NSUN2, NXPH4, OCLN, OLFM2, OLFML2A, ORC2, ORMDL2, OSBPL9, OXSR1, PAK5, PAM, PANK4, PAX6, PAXIP1, PCDH17, PCDH7, PCDHA11, PCDHGA1, PCDHGA3, PCDHGB7, PDAP1, PENK, PEX5, PGAM5, PGAP2, PHF20, PHKB, PIGM, PIGQ, PLCXD2, PLEKHA5, PLEKHM2, PNPLA6, POGK, POLQ, PPAT, PPFIA1, PPME1, PPP1R14B, PPP1R16B, PPP1R18, PPP1R9A, PPRC1, PRKACB, PRMT1, PRMT5, PRPF18, PRPF3, PRRT1, PRRT3, PSEN1, PSIP1, PTER, PTGDS, PTPN12, PTPN4, PTPN5, QTMAN, RAB23, RABGAP1, RAD54L2, RALGDS, RARA, RBFOX1, RCAN1, RCSD1, REV1, REV3L, REXO1, REXO4, RGL2, RIBIN, RIPK1, RNPC3, ROCK1, RPAP3, RPL36, RPL37, RPRD1B, RPS11, RPS6KA2, RPS6KA5, RSL24D1, SATB2, SCAP, SCN1A, SCRIB, SEC24A, SEMA3C, SEMA3F, SEPTIN3, SERPINB9, SERTM1, SF3A2, SGMS1, SHMT2, SIK1, SKIC8, SLA, SLBP, SLC10A3, SLC12A2, SLC13A4, SLC22A8, SLC24A5, SLC35A3, SLC39A10, SLC43A2, SLC6A20, SLC6A9, SMAP2, SMIM13, SNX13, SORCS2, SOS2, SPAG9, SPAST, SPATS2L, SPEG, SPP1, SRCIN1, SREK1, SRGAP3, SRRM1, SRRM3, SSTR1, STAR, STARD8, STEAP2, STK38, STX1B, STX7, SUOX, SUPT20H, SWSAP1, SYNDIG1L, SYNJ1, SZRD1, TAF2, TARS1, TBC1D14, TBC1D5, TBL1X, TCN2, TCP11L2, TDRKH, TENT4A, TFDP1, TFRC, TGS1, THNSL2, THOC5, THRA, TLE1, TLK2, TLN1, TMCC3, TMEM106C, TMEM127, TMEM132A, TMEM68, TNFRSF11B, TNPO1, TNRC6B, TNS3, TOB1, TOM1, TOR1AIP2, TPCN1, TRABD, TRAF2, TRAM1, TRAPPC8, TRIM36, TRPM3, TRRAP, TSHZ3, TSPAN9, TTBK1, TTC17, TTI1, TXLNA, UBA2, UGCG, UGP2, USP10, USP16, USP21, USP25, USP9X, UTP20, VAMP4, VARS1, VASP, VCAM1, VIRMA, VPS13D, WSB1, YEATS2, ZBTB14, ZBTB5, ZBTB9, ZC3H7B, ZFAND2A, ZFHX2, ZFYVE27, ZKSCAN8, ZMYM6, ZNF219, ZNF467, ZNF532, ZNF580, ZNF638, ZNF775, ZYX
Column: 12864_2019_5649_MOESM3_ESM.xlsx-Sheet1-Unnamed_1
Caption: the Venn diagrams in the figure are provided as another supplementary file (Additional file **3**)  DEGs in Venn diagram. Lists of DEGs found in all Venn diagram subsets, showing unique and shared genes between control (vehicle) and drug treatments. (XLSX 89 kb)

Genes (1636): ABCA7, ABCB1, ABCC8, ABCE1, ABCF2, ABHD17C, ABLIM2, ABR, ACAP2, ACE, ACER2, ACHE, ACSL3, ACTL6B, ACTN1, ACTN2, ACTR3B, ACVR2A, ACVRL1, ADAMTS1, ADAMTS10, ADAMTS15, ADAMTS3, ADARB1, ADCY5, ADCY7, ADCY8, ADCYAP1R1, ADD2, ADGRB2, ADIPOR1, ADORA1, ADORA2A, ADPGK, ADRA1A, ADRA1B, ADRA2C, ADSL, AGAP2, AGPAT5, AGRN, AGT, AGTPBP1, AHCYL1, AIG1, AK5, AK7, AKAP12, AKAP5, AKAP8L, AKT1, AKT1S1, ALDH1A1, ALDH3A2, ALDH3B1, ALG12, ALPL, AMIGO2, AMMECR1L, AMPD2, AMZ1, ANGPT2, ANKIB1, ANKMY2, ANKRD29, ANKRD33B, ANKRD34C, ANKS1B, ANO1, ANO6, ANP32A, ANXA1, ANXA11, AP3D1, AP3S1, APOD, APOLD1, AQP1, ARAF, ARAP2, ARC, ARF1, ARF3, ARHGAP39, ARHGAP5, ARHGEF2, ARHGEF28, ARHGEF3, ARID1A, ARL4D, ARMC8, ARMCX1, ARNT2, ARPP21, ART3, ARVCF, ARX, ASAH1, ASAH2, ASB8, ASPHD2, ASS1, ATAT1, ATF3, ATG4B, ATP2B3, ATP2B4, ATP5MC2, ATP6V0E2, ATP8B2, ATRIP, ATXN7L2, B4GALNT1, B4GALT1, BAIAP2, BAIAP3, BCAS1, BCL11A, BCL11B, BCL2L2, BCL9L, BCOR, BCORL1, BEGAIN, BHLHE22, BICD2, BICRA, BMAL1, BMP3, BOK, BRD1, BRD4, BRINP3, BSN, BSPRY, BTAF1, BTG2, BTG3, C1QL3, C2CD2L, C2CD4C, CABIN1, CABP1, CABP7, CACHD1, CACNA1E, CACNA1G, CACNA1H, CACNA1I, CACNA2D1, CACNA2D3, CACNB1, CACNB2, CACNB3, CACNB4, CACNG3, CACNG7, CACNG8, CALB2, CALHM2, CALN1, CAMK1D, CAMK2A, CAMK2B, CAMK2G, CAMK2N1, CAMKK1, CAMKK2, CAMKV, CAMTA2, CANT1, CAPN7, CARMIL3, CASQ2, CAST, CBFA2T3, CBLN1, CBLN2, CBX3, CBX6, CCDC190, CCDC28A, CCDC81, CCDC82, CCDC85A, CCDC91, CCHCR1, CCKBR, CCL27, CCN1, CCN2, CCND2, CCNK, CCR5, CCSAP, CCZ1B, CD24, CD83, CD9, CD99L2, CDC42BPA, CDC42EP1, CDH11, CDH19, CDH22, CDH6, CDH7, CDH8, CDH9, CDK17, CDK5R2, CDK5RAP2, CDKL1, CDKL2, CDKN1B, CDR2, CEBPA, CELF2, CELF3, CELF5, CEP120, CEP290, CEP63, CES5A, CFAP126, CFAP161, CHAMP1, CHAT, CHCHD3, CHKA, CHM, CHN2, CHPT1, CHRD, CHRM1, CHRM2, CHRM4, CHRNA4, CHRNA7, CHRNB3, CHRNB4, CHST15, CHST5, CHST8, CHTF8, CIDEA, CILK1, CIT, CLCC1, CLCN2, CLDN12, CLDND1, CLEC11A, CLIC5, CLIC6, CLK3, CLMN, CLPTM1L, CLSTN1, CMIP, CMPK2, CMTM4, CNIH2, CNIH3, CNKSR2, CNKSR3, CNOT7, CNP, CNR1, CNTN1, CNTN4, COBL, COL11A2, COL15A1, COL23A1, COL4A1, COL4A3, COL4A4, COL5A1, COL5A3, COL6A2, COPS9, COQ3, CORO2A, COX7A2L, CPEB1, CPLX1, CPLX2, CPLX3, CPM, CPNE1, CPNE4, CPNE5, CPNE6, CPNE9, CPQ, CPSF4, CPTP, CREBZF, CRHBP, CRIM1, CRIP2, CROCC, CRTAC1, CRTC1, CRYAB, CRYM, CSMD1, CSMD2, CSPG4, CSRP1, CST6, CSTF1, CTC1, CTDNEP1, CTDSPL, CTIF, CTNNA1, CTNNA2, CTNNBIP1, CTSK, CTXN1, CTXN3, CX3CR1, CXXC4, CXXC5, CYP11B1, CYP20A1, CYP26B1, CYRIA, CYRIB, DAB1, DACT3, DAG1, DBN1, DBNDD1, DCAF5, DCHS1, DCN, DCX, DDAH1, DDAH2, DDIT4, DDN, DDX20, DDX24, DDX25, DDX42, DDX51, DEF8, DENND10, DGCR8, DGKB, DGKG, DGKI, DGKZ, DHX40, DHX9, DIAPH1, DIO2, DIO3, DIP2C, DIRAS2, DIS3L, DKC1, DKK3, DLC1, DLG2, DLGAP1, DLGAP2, DLGAP3, DLK1, DLK2, DLX1, DNAH1, DNAI1, DNAI3, DNAI4, DNAJB5, DNAJC12, DNAL4, DNALI1, DNM3, DOC2A, DOCK1, DOCK9, DOK4, DPF1, DPY19L3, DPYD, DPYSL3, DPYSL4, DRC12, DRC7, DRC9, DRD1, DSCAM, DSCAML1, DUSP1, DUSP18, DUSP3, DVL2, DZIP1L, EBF1, ECHDC1, EDNRB, EDRF1, EEF1B2, EEPD1, EFEMP1, EFNB1, EFNB3, EGLN2, EGR1, EGR3, EGR4, EHBP1, EHMT2, EIF4A1, EIF5A2, ELAPOR1, ELAVL2, ELAVL4, ELK1, ELMO1, ELMOD1, EMID1, EML1, EMX2, ENC1, ENG, ENPP2, ENPP4, ENPP6, ENTREP3, EPB41L1, EPB41L3, EPHA4, EPHA7, EPHX4, EPN1, EPN3, EPOP, EPS15, ERBB3, ERC2, ERF, ERMN, ESF1, ESRRG, ETS2, EVI2A, EVI5, EXD2, F5, F8, FA2H, FAAH, FAM163A, FAM163B, FAM181B, FAM193B, FAM20B, FAM222A, FAM53A, FAM53B, FAM81A, FAM89A, FAT3, FAT4, FBN2, FBXL16, FBXL19, FBXL5, FBXO30, FBXO41, FBXO6, FBXW4, FBXW8, FCER1G, FCGRT, FCHO1, FEM1C, FEZF2, FGF1, FGF9, FGFBP3, FGFR3, FGFRL1, FHDC1, FIBIN, FILIP1, FIS1, FIZ1, FKBP5, FLNA, FLT3, FLYWCH1, FMNL1, FMO1, FMOD, FNBP1, FNBP4, FNDC7, FOLH1, FOSL2, FOXG1, FOXJ1, FOXJ2, FOXK1, FOXP1, FOXP2, FRA10AC1, FRAS1, FREM2, FSTL5, FUS, FXYD6, FXYD7, FZD10, FZD6, FZD8, GAA, GABARAPL2, GABRA1, GABRA2, GABRA4, GABRB2, GABRB3, GABRD, GAD1, GAD2, GAL3ST3, GALNT16, GAS2, GAS2L1, GAS7, GASK1B, GATA2, GBE1, GBX2, GCN1, GDA, GDAP1, GFOD1, GFRA1, GFRA2, GGA3, GGNBP2, GINS2, GINS3, GJB1, GLDC, GLI1, GLRB, GLS2, GNAL, GNAS, GNB4, GNG13, GNG7, GOLM2, GOLPH3L, GPC4, GPLD1, GPR108, GPR150, GPR151, GPR153, GPR155, GPR162, GPR27, GPR39, GPR4, GPR6, GPR63, GPR88, GPRC5B, GPS1, GPT2, GPX3, GREM1, GREM2, GRIA1, GRIA2, GRIA3, GRID2IP, GRIFIN, GRIK5, GRIN2D, GRM1, GRM2, GRM4, GRM5, GRP, GSN, GTF2H4, GTF2I, GTPBP6, HAPLN1, HAPLN2, HCN1, HCN2, HCN4, HEBP1, HERC4, HES5, HES6, HHIP, HIF1A, HIPK4, HIRA, HIVEP2, HK2, HLA-DMA, HMGCS2, HMMR, HNRNPA3, HNRNPC, HOMER1, HOOK1, HOPX, HPCA, HPCAL1, HPCAL4, HPS4, HR, HRK, HS3ST1, HS3ST2, HS6ST2, HS6ST3, HSD11B1, HSD17B11, HSF4, HSPA12B, HSPA1B, HSPA2, HSPA4L, HTR2C, HTR3A, HTR7, HYOU1, ICAM5, IER5, IER5L, IFIT2, IFIT3, IGF1R, IGF2, IGFBP2, IGFBP4, IGFBP5, IGSF1, IGSF11, IGSF3, IL11RA, IL13RA1, IL16, IL34, IL6R, IL6ST, IMPA1, IMPA2, INAFM1, INHA, INKA2, INO80, INPP4B, INPP5A, INTS10, INTS5, IQSEC2, IRAG1, IRGQ, IRX1, IRX2, ISLR, ITGA6, ITGA8, ITGBL1, ITIH3, ITPKA, ITPR1, JADE2, JAKMIP3, JPH1, JPH4, JUNB, JUP, KBTBD11, KCNA2, KCNA3, KCNAB3, KCNC2, KCND2, KCNE2, KCNF1, KCNG1, KCNG2, KCNG4, KCNH1, KCNH2, KCNH3, KCNH4, KCNIP1, KCNIP2, KCNIP3, KCNIP4, KCNJ12, KCNJ13, KCNJ14, KCNJ16, KCNJ2, KCNJ4, KCNK3, KCNMB2, KCNQ2, KCNQ5, KCNT1, KCNT2, KCNV1, KCTD13, KCTD4, KCTD8, KCTD9, KDM2B, KDM4A, KDM5A, KDM5B, KEAP1, KIAA1191, KIF21B, KIF5A, KIF5C, KIFC2, KIT, KITLG, KL, KLC4, KLF10, KLF13, KLF16, KLF3, KLF5, KLHL1, KLHL22, KLK6, KMT5B, KPNA2, KRT71, KRT77, LAMC2, LAMP5, LARGE1, LDAH, LDLRAP1, LEF1, LEMD2, LENG8, LETMD1, LGALS3BP, LGI3, LHX2, LHX6, LHX9, LIMA1, LIMCH1, LIMD2, LIN7B, LINGO3, LIPA, LMO4, LMO7, LNPEP, LOXHD1, LPAR1, LPCAT4, LPL, LRATD2, LRCH1, LRFN4, LRRC10B, LRRC4, LRRC4B, LRRC55, LRRC8D, LRRK2, LRRN1, LRRN3, LRRTM2, LRSAM1, LRTM2, LSG1, LTBP4, LTK, LY6E, LY6H, LYPD6B, LYPLA1, LYRM1, LYRM7, LZTS1, LZTS2, LZTS3, MACF1, MAF, MAG, MAGI2, MAL, MAML1, MAN1A1, MAN1C1, MAP1A, MAP2, MAP2K6, MAP3K10, MAP3K5, MAP4, MAPK1, MAPK12, MAPK1IP1L, MAPK3, MAPK6, MAPK8, MAPKAPK5, MAPKBP1, MARCKSL1, MARK1, MARK2, MAS1, MAST3, MAT2B, MATK, MAZ, MB21D2, MBD3, MBOAT7, MBP, MCAM, ME3, MED12, MED14, MED23, MED24, MEF2A, MEF2D, MEGF9, MEIS2, MERTK, MFAP3L, MFGE8, MFRP, MFSD6, MGAT4B, MGLL, MICAL2, MICU3, MIER1, MIMS2, MINDY3, MINK1, MKNK2, MLC1, MLF1, MLNR, MMP17, MN1, MOAP1, MOBP, MOCS2, MOG, MOK, MOV10, MPHOSPH8, MPP2, MPP3, MPPED1, MPPED2, MRAS, MRGBP, MTDH, MTHFD1L, MTMR10, MTMR4, MX2, MYBPC1, MYH14, MYLK, MYO16, MYO1C, MYO1D, MYO5B, MYO7A, MYOF, MZF1, NAA20, NAA35, NAA50, NAB2, NAGA, NAP1L5, NAPEPLD, NAT14, NCAPD3, NCKAP5L, NDOR1, NDUFAF3, NDUFAF4, NDUFAF6, NECAB1, NECAB3, NECTIN1, NECTIN2, NEFH, NEFM, NEGR1, NEK7, NELL1, NETO1, NEURL1, NEUROD2, NEUROD6, NEXMIF, NEXN, NFIB, NFKB1, NFYB, NGEF, NHLH2, NHSL3, NKD1, NKIRAS1, NLGN2, NLGN3, NLK, NMBR, NNAT, NOL4, NOLC1, NOP16, NOS1, NOTCH4, NOVA1, NPAS2, NPC1, NPTN, NPTX1, NPTXR, NPY, NPY1R, NPY2R, NR2E1, NR2F2, NR3C1, NR3C2, NR4A1, NR4A2, NR4A3, NRBP2, NREP, NRG1, NRGN, NSD2, NTNG1, NTNG2, NUAK1, NUCB1, NUDT4, NUMA1, NUMBL, NUP98, NXPH1, OAF, OCIAD2, OLFM1, OLFM2, OLFM3, OPALIN, OPN3, OPRL1, OPRM1, OSBP2, OSBPL5, OSBPL9, OTOF, OTX2, OXR1, P3H3, PABPC4, PACS1, PACSIN3, PAICS, PAK1, PAK5, PAK6, PALM, PALM2AKAP2, PALMD, PANX2, PAQR6, PARD3, PARM1, PATJ, PATL1, PAX6, PBXIP1, PCBD1, PCDH7, PCDH8, PCDHGA2, PCDHGA3, PCDHGA7, PCDHGA8, PCDHGB7, PCDHGC5, PCED1A, PCP4, PCSK2, PCSK6, PCSK7, PDCD11, PDCD6IP, PDE1A, PDE2A, PDE4B, PDE4D, PDGFC, PDP1, PDS5B, PDYN, PDZD4, PDZRN3, PDZRN4, PENK, PER1, PEX5, PHACTR1, PHACTR2, PHACTR3, PHF12, PHLDA1, PHYHD1, PHYHIP, PIANP, PIGA, PIGH, PIK3CA, PINK1, PIP4K2C, PIP5K1A, PIP5K1C, PITPNM2, PKD1, PKIG, PKNOX2, PLA2G4B, PLA2G7, PLAAT1, PLAGL1, PLCB1, PLCB4, PLCD4, PLCH1, PLD4, PLD5, PLEC, PLEKHA5, PLEKHD1, PLEKHG1, PLEKHG5, PLEKHH1, PLEKHH2, PLK2, PLK5, PLP1, PLPPR2, PLPPR4, PLS1, PLS3, PLVAP, PLXNA3, PLXNB3, PLXND1, PMP22, PNCK, PNMA3, PODXL, POLDIP3, POLR2K, POLRMT, PPFIA3, PPFIBP1, PPL, PPM1K, PPP1R12A, PPP1R12B, PPP1R12C, PPP1R13B, PPP1R16B, PPP1R18, PPP1R1A, PPP1R1B, PPP2R2C, PPP2R3A, PPP3CA, PPP4R4, PPRC1, PPT2, PRICKLE2, PRIMA1, PRKAA1, PRKACB, PRKCA, PRKCD, PRKCE, PRKCH, PRKCQ, PRKD2, PRKD3, PRKG2, PRLR, PRMT5, PROM1, PROX1, PRPF40B, PRPH, PRR7, PRRC2A, PRRT1, PRRT2, PRSS12, PRSS23, PRSS53, PRXL2A, PSD, PTAFR, PTGDS, PTK2B, PTPN14, PTPN4, PTPN5, PTPRE, PTPRK, PTPRM, PTPRO, PTPRT, PTPRU, PXK, PXN, PYGL, QRICH1, R3HDM1, R3HDM4, RAB1B, RAB26, RAB29, RAB36, RAB3C, RAB3D, RAB3IP, RAB40B, RAB40C, RALGAPA1, RAMP1, RAMP3, RAP1GAP, RAP1GDS1, RAPGEF5, RAPH1, RARRES2, RASAL1, RASD1, RASGEF1C, RASGRF2, RASGRP1, RASGRP3, RASL10B, RASL11B, RASSF3, RASSF5, RBAK, RBFOX3, RBM24, RBM6, RBP4, RCAN1, RCAN2, RCAN3, RCBTB1, RCSD1, REEP1, REEP6, RELL1, RELN, RET, REV1, REV3L, REXO1, REXO2, RFX1, RFX3, RGCC, RGL1, RGS10, RGS12, RGS14, RGS16, RGS3, RGS4, RGS7, RGS8, RHBDL3, RHOG, RIMBP2, RIMS1, RIMS3, RIN1, RIPK1, RIT2, RNASE4, RNF112, RNF115, RNF126, RNF144A, RNF152, RNF39, RORB, RPAP3, RPGRIP1L, RPL36, RPRML, RPS10, RPS28, RPS6KA2, RPS6KB2, RPUSD1, RRM1, RSPH9, RSPO2, RSRC1, RTN4, RTN4RL2, RUSF1, RXRG, RYR2, S100A16, S1PR1, S1PR5, SATB2, SAYSD1, SBF1, SBK1, SBNO2, SCAP, SCARA3, SCARB1, SCG2, SCML4, SCN1A, SCN4B, SCN5A, SCN7A, SCOC, SDC1, SEC11C, SEC14L1, SEC14L2, SEC24A, SEC24D, SELPLG, SEMA3A, SEMA3D, SEMA4A, SEMA4D, SEMA4F, SEMA5B, SEMA7A, SEPTIN3, SEPTIN4, SEPTIN5, SEPTIN6, SERP2, SERTAD4, SERTM1, SETD5, SEZ6L2, SFRP1, SFRP2, SGPP2, SGSM2, SGTB, SH2D3C, SH3BGRL2, SH3PXD2A, SHANK1, SHANK2, SHC2, SHD, SHISA7, SHOC2, SIPA1L1, SIPA1L2, SIRPA, SLC11A2, SLC12A2, SLC13A3, SLC13A4, SLC17A6, SLC17A7, SLC22A17, SLC22A3, SLC24A2, SLC24A4, SLC25A42, SLC25A44, SLC25A52, SLC27A2, SLC28A2, SLC29A1, SLC30A3, SLC32A1, SLC35G2, SLC39A10, SLC39A12, SLC40A1, SLC41A3, SLC4A10, SLC4A2, SLC4A5, SLC5A7, SLC6A11, SLC6A13, SLC6A20, SLC7A10, SLC7A4, SLC8A1, SLC8A2, SLC9A1, SLC9A2, SLCO2B1, SLIT1, SLIT3, SLITRK5, SLITRK6, SLMAP, SMAD3, SMAP2, SMARCAD1, SMC2, SMC5, SMG9, SMIM13, SMIM15, SMPD4, SMYD5, SNCA, SNN, SNPH, SOBP, SORBS2, SORCS1, SORCS2, SOSTDC1, SOX11, SOX5, SP9, SPA17, SPAG6, SPAG7, SPAG9, SPARC, SPAST, SPATA18, SPATA2L, SPATA6, SPEG, SPHKAP, SPICE1, SPNS2, SPOCK2, SPOCK3, SPP1, SPPL2B, SPRED3, SPTB, SPTBN2, SPTSSB, SRC, SRCAP, SREK1, SRF, SRGAP1, SRGAP3, SRRM3, SRSF9, SSBP4, SSH3, SST, SSTR1, ST6GAL2, ST6GALNAC5, ST7, ST8SIA5, STAC2, STAG2, STAMBPL1, STARD4, STEAP2, STMN1, STMN4, STX1A, STX1B, STXBP1, SULF1, SULT1A1, SV2C, SVOP, SYCP3, SYN1, SYNDIG1L, SYNE3, SYNGAP1, SYNJ2, SYNPO, SYNPO2, SYNPR, SYT17, SYT2, SYT5, SYT6, SYT9, SYTL4, TAC1, TAC3, TACC1, TAF10, TAMALIN, TANC1, TANK, TARS2, TBC1D10A, TBK1, TBKBP1, TBR1, TBXT, TCF20, TCF4, TCF7L2, TDRD3, TDRD7, TEX10, TF, TGFB2, TGFBR1, THADA, THPO, THRA, THRB, TIAM1, TJP1, TLE2, TLE3, TLE4, TLK2, TLN1, TM2D3, TMCC3, TMEM117, TMEM119, TMEM125, TMEM132A, TMEM132E, TMEM134, TMEM144, TMEM14A, TMEM151B, TMEM158, TMEM163, TMEM178A, TMEM181, TMEM200A, TMEM250, TMEM255A, TMEM278, TMEM41A, TMEM47, TMEM72, TMEM80, TMEM87B, TMTC2, TNNT2, TNRC18, TNRC6B, TOB1, TOP3B, TOX, TOX2, TP53I11, TPM1, TPPP3, TRAF3, TRANK1, TRAPPC13, TRAPPC8, TRERF1, TRH, TRHDE, TRHR, TRIM16, TRIM36, TRIM37, TRIM54, TRIM66, TRPC3, TRPC4, TRPC5, TRPM3, TRPM7, TSC2, TSC22D2, TSLIG3C, TSPAN17, TSPAN9, TSR3, TTBK1, TTC19, TTC22, TTI1, TTPAL, TTR, TUBB2A, TUBB4A, TUBGCP3, TUBGCP6, TUT4, TXN, TXNDC15, TYMS, TYRO3, TYW5, UBA52, UBN1, UBXN11, UBXN2A, UCP2, UGCG, UGT8, ULK2, UNC13B, UNC13C, UNC5A, UNC5D, UQCC1, URGCP, USP11, USP21, USP53, USP54, USP9X, UST, UTP20, VAMP1, VANGL1, VASH2, VAV3, VEGFA, VGLL4, VIPR1, VOPP1, VPS13A, VPS13D, VPS37B, VPS39, VPS9D1, VWA3A, WASF1, WDR13, WDR24, WDR26, WDR35, WDR48, WDR73, WFDC1, WFDC2, WFS1, WLS, WNK4, WNT10B, WNT3, WNT4, WNT7A, WNT7B, WNT9B, WSB2, WSCD2, XPO1, XPO6, XYLT2, YBX2, YEATS2, YJU2B, ZBED4, ZBTB18, ZBTB4, ZBTB41, ZBTB43, ZBTB5, ZCCHC17, ZDHHC1, ZDHHC16, ZDHHC17, ZDHHC22, ZDHHC23, ZDHHC8, ZFAND2A, ZFYVE1, ZFYVE27, ZIC1, ZIC2, ZIC3, ZIC4, ZIC5, ZKSCAN8, ZMAT4, ZMYM1, ZMYND8, ZNF423, ZNF45, ZNF532, ZNF580, ZNF644, ZNF692, ZNF717, ZNRD2, ZPR1
Column: 12864_2019_5649_MOESM3_ESM.xlsx-Sheet1-Unnamed_3

Genes (298): ABCB1, ABCC8, ABCE1, ABCF2, ACAP2, ACSL3, ADAMTS1, ADD3, ADIPOR1, ADORA2A, AFF4, AHNAK, AMOTL2, APC2, APOLD1, ARHGAP35, ARHGAP39, ARHGEF11, ARHGEF19, ASB8, ASCC3, ATF3, ATG4B, ATG9A, ATP13A1, ATP2B3, ATP2B4, ATPAF1, BCAS1, BCL9L, BICRA, BTAF1, BTG2, C5orf63, CACNB2, CACNB3, CACNB4, CAMKK1, CAMKV, CBLL1, CCDC28A, CCN1, CCNK, CD99L2, CDC23, CDC42EP1, CDC50A, CHD6, CHD8, CHRD, CHRM1, CHST11, CLCC1, CLIP1, COG1, COL23A1, COL4A1, COX7A2L, CPEB4, CREBL2, CRMP1, CROCC, CRY1, CSRP1, CSTF1, CTC1, CTNNA1, CUL4B, CUL9, CUX2, CXXC5, CYTH3, DAG1, DBP, DCHS1, DCLRE1A, DCX, DDX42, DEK, DGAT2, DGCR8, DHX16, DHX35, DPY19L3, DRD1, DUSP1, DYNLRB1, ECHDC1, ECSIT, EP400, ERI2, ESF1, EVI5, EXOSC3, EZH1, FAM163B, FAM20B, FAM53A, FAT3, FCHSD1, FIZ1, FKBP5, FLNA, FLYWCH1, FMOD, FNTB, FRMD6, FSTL4, FSTL5, GAA, GATAD2A, GJB2, GOLGB1, GPR158, GPR6, GTF2H4, HAPLN4, HECW2, HERC3, HIP1, HIVEP2, HNRNPA3, HNRNPC, HSD17B11, IFIT3, IFT54, ITGA6, JUP, KANK1, KCNB1, KCNG1, KDM2A, KIF1C, KLC4, KLF2, KLF4, KLHL22, KLHL25, LARP1B, LGALS9, LHX2, LIMA1, LIX1L, LRFN1, LRP10, LRRC24, LRRC42, LRSAM1, LTBP4, LZTS2, MAP2, MAP3K9, MBOAT7, MED14, MFSD6, MINK1, MLC1, MLLT3, MPP2, MRAS, MRPS11, MYH11, NCAM2, NCAPD3, NDUFAF3, NEFH, NPAS2, NPC1, NRBP2, NUP205, NUP98, OLFML2A, OSBPL5, OTOF, PACSIN3, PBXIP1, PCDHGB7, PCSK6, PDE2A, PDZD4, PEX5, PFKFB2, PHF1, PHLDB1, PLA2G6, PLEKHH1, PLP1, POLR3D, PPARGC1B, PPP1R13B, PPP1R15A, PPP2R3A, PRICKLE1, PRICKLE2, PRKAA1, PRKD3, PRMT9, PROM1, PRPF3, PRRT3, PTPN23, PTPRK, PUM1, RAB1B, RAP1GAP, RASGRF2, RBM45, RFC1, RNASE4, RNF112, RPAP3, RPL37, RPRD1B, RPS11, RPS6KB2, RUSF1, SAMD4B, SCN1A, SCRIB, SEC23A, SEC24A, SEMA6D, SETD5, SETDB1, SH3GL3, SIDT2, SIRT2, SIX3, SLC12A4, SLC13A3, SLC35F1, SLC38A1, SLC4A4, SLITRK5, SMAP2, SMC2, SMIM15, SMPD4, SNX2, SORCS1, SPAG9, SPNS2, SPPL2B, SREK1, SRGAP3, SRP68, SRRM1, SSTR1, TBC1D14, TCN2, TCP11L2, TENT4A, TFRC, TK2, TLK1, TMEM132E, TMEM248, TMEM63C, TNFRSF11B, TNRC6B, TOB1, TPCN1, TPM1, TPP2, TRIM11, TRIM27, TRRAP, TSPAN9, TUBB4B, UAP1L1, UBN1, UGCG, UNC13B, USP25, USP29, USP5, USP54, USP6NL, USPL1, UTP20, VPS9D1, VWA5B2, WDR35, WDR48, WDR7, WFS1, WIZ, XPO1, XRCC4, ZC3H18, ZCCHC7, ZFAND6, ZFAT, ZFYVE26, ZMYND11, ZNF419, ZNF777, ZSWIM5
Column: 12864_2019_5649_MOESM3_ESM.xlsx-Sheet1-Unnamed_6

Paper: PMC6458767 (part 1 of 3)
